Paper: PMC6402313
Source: Rummagene, which extracts columns of genes from supplementary tables. Genes are given as human symbols even where the study used another organism, and not in the table's order.

Column: evz007.nxml--Unnamed_0
Caption: and nonhuman great apes ≥1 in the mapping result of the human reference genome (**table 4**)  Candidate Substitutions in Binding Sites of TFs with a Function in SkinAncestral AlleleBGNIIIIIVIVIIFLI1COL18A1MSX2PRRX2CD151ISNAI2LAMB2SPDEFV
Genes (11): COL6A2 COL6A1 COL1A2 COL1A1 COL17A1 COL7A1 COL4A2 COL18A1 COL3A1 COL6A3 COL4A1

Column: evz007.nxml--Region
Genes (9): FLI1 SNAI2 CD151 BGN COL18A1 LAMB2 MSX2 PRRX2 SPDEF
